Paper: PMC8238797
Gene lists read by software from the paper's tables and supplementary files (Rummagene). Names were converted to human gene symbols, whatever the organism studied; row order is not kept.

Column: v1.xml-Table_2-Gene_symbol
Genes (15): CUL1, BUB1, FGF2, S1PR5, MAGEA3, MAGED1, MAGEA6, MAGEA1, SOX4, TGFBRAP1, CDKN1A, KIFC1, MAGEA4, CCND3, CDKN1C
